Source: Rummagene, which extracts columns of genes from supplementary tables. Genes are given as human symbols even where the study used another organism, and not in the table's order.

Genes (25): APOE, ASPM, AURKA, AURKB, BIRC5, BUB1, CCNA2, CCNB1, CCNB2, CDC20, CDCA8, CENPE, CENPF, CEP55, CST3, CTLA4, KIF20A, KIF23, KIF2C, MAD2L1, MCM5, NUSAP1, TNFRSF4, TOP2A, TTK
Column: RA-010-D0RA06763F.nxml--Genes_proteins
Caption: importance of the genes as defined in the R equation, and as shown in **Table 1**  Top 25 targets of AR with degree and betweenness centralityCDC20CCNA2APOECTLA4CCNB1CCNB2BUB1AURKBTOP2AMAD2L1CDCA8KIF20AASPMAURKAKIF2CTNFRSF4BIRC5NUSAP1CENPETTKKIF23CENPFCEP55CST3MCM5

Paper: PMC9057783
